Paper: PMC10686814
Source: Rummagene, which extracts columns of genes from supplementary tables. Genes are given as human symbols even where the study used another organism, and not in the table's order.

Column: main.nxml--Tumor_type
Genes (7): FUBP1, CIC, NOTCH1, EGFR, TP53, ATRX, TERT
